Paper: PMC10740682
Source: Rummagene, which extracts columns of genes from supplementary tables. Genes are given as human symbols even where the study used another organism, and not in the table's order.

Column: biomedicines-11-03229.nxml--Interleukin
Caption: their dysregulation can lead to IBD. Main interleukins and their function are shown in **Table 2**  Major interleukins and function in IBDIL-1IL-17IL-18IL-33IL-4IL-6IL-10IL-11IL-13IL-22IL-9
Genes (10): IL6, IL10, IL17A, IL4, IL13, IL18, IL1B, IL22, IL11, IL9
